Paper: PMC2440549
Source: Rummagene, which extracts columns of genes from supplementary tables. Genes are given as human symbols even where the study used another organism, and not in the table's order.

Column: 1476-4598-7-56.nxml--Gene_Symbol
Caption: factors before tumor regrowth. Adhesion molecules i.e., cadherin 5 (CDH5) and collagens (COL18A1 and COL4A**3**)  At 30 days post HY-PDT 12 genes COL18A1, CDH5, ITGB3, VEGFC, HGF, TGFA, PDGFA, TEK, EFNA3, EFNB2, NRP2 and TNFAIP2 exhibited higher transcriptional activity at both short and long DLI 30 days PDT with the exception of NRP2 and TEK in cellular mediated long DLI PDT at 30 daysCOL18A1CDH5ITGB3ITGAVCOL4A3VEGFCHGFTGFAPDGFATEKEFNA3EFNB2NRP2TNFAIP2JAG1EGF
Genes (16): CDH5 COL18A1 COL4A3 EFNA3 EFNB2 EGF HGF ITGAV ITGB3 JAG1 NRP2 PDGFA TEK TGFA TNFAIP2 VEGFC
